Paper: PMC11851157
Source: Rummagene, which extracts columns of genes from supplementary tables. Genes are given as human symbols even where the study used another organism, and not in the table's order.

Column: ALZ-21-e14549-s003.xlsx-sTable_18-sTable_18_Information_provided_by_the_Accelerating_Medicines_Partnership_Program_for_AD_AMP-AD
Genes (25): CDON, NOTCH1, TBCA, NPTXR, CDCP1, S100A9, H2AC25, IGFALS, NADK, AGER, ASB9, S100A13, PPY, MAP2K2, HAVCR1, PTN, TNFRSF11B, SVEP1, IL18, NDST1, CILP2, CHI3L1, NEFL, CCL18, ADAMTS13
